Paper: PMC4836293
Source: Rummagene, which extracts columns of genes from supplementary tables. Genes are given as human symbols even where the study used another organism, and not in the table's order.

Column: v1.xml-Table_1-Patient_No
Genes (15): ATP5PF C2 C3 CD80 DIO2 F10 F11 F12 F2 F3 F5 F7 F8 F9 PLEKHM1
